Paper: PMC12527864
Source: Rummagene, which extracts columns of genes from supplementary tables. Genes are given as human symbols even where the study used another organism, and not in the table's order.

Column: Table5.docx-0-GENE
Genes (8): FLT4 LAMC3 COL9A3 NRARP IGFBP2 LFNG TLE2 ITGB4
